Paper: PMC10749962 (part 1 of 7)
Gene lists read by software from the paper's tables and supplementary files (Rummagene). Names were converted to human gene symbols, whatever the organism studied; row order is not kept.

Column: Table_1.xlsx-Table_S3-Table_S3_Prognosis_of_gene_expression_in_PDAC_using_the_TCGA-PAAD_cohorts
Caption: 1A  from GSE155698 (24). Based on canonical cell markers mentioned in Methods ( **Table S1**)  Click here for additional data file
Genes (1757): TEK, RTKN2, NBEAL1, IRF8, EPSTI1, AHR, MT1A, IER3, ID3, APOL1, FCRL1, RAPGEF5, IGF2BP2, CELA2B, ARHGAP29, IL33R, RGS1, BTNL9, GAS7, COL12A1, GXYLT2, ALDH2, TPST2, MCM7, CCNA2, RGCC, FABP5, TSPAN7, COPZ2, OMD, C2, CCDC102B, STMN1, CYBB, AIF1, PGD, E2F1, AGR3, CIT, POSTN, PTN, C1QB, SLC44A4, CEBPD, CARD19, CCL28, GAPDH, EGR1, DENND5B, SLC40A1, HNMT, RASGEF1B, CCR2, CST7, SHANK3, H2BC12, CD300E, SOX9, EGF, OAS3, PKIB, HLA-DRA, IL33, GPX2, COL4A2, DEPDC1, TACSTD2, MITF, NUSAP1, TREM1, SERPINA5, OGN, PF4V1, NHERF2, FCER1G, IL6, WFDC1, PTGS1, ENG, MZB1, TMC5, BAG3, DSE, KLK10, IGFBP2, RAMP3, TOP2A, ADRA2A, NT5DC2, S100B, KLRC1, SCAMP5, RAB31, TUBB1, SOD3, NUPR1, ARHGAP18, CALHM6, ESAM, ECT2, ASPH, CDA, CCL20, ASS1, GCSAML, FBXO2, NFKBIA, FILIP1, LAPTM4B, PRSS22, IFI30, HNRNPAB, PLOD2, SAV1, COL1A2, APOBEC3B, RCN3, AKR1C3, VNN1, INSR, MS4A7, ECM1, GNS, EFNB2, PCDH17, NRG1, COL3A1, CMPK2, EZH2, BGN, HLA-DPA1, FBP1, ERLN, HBB, ZFAND5, CBS, FABP4, IMPA2, CD163, MEIS2, ERBB3, TWIST1, CXCL12, HAMP, SGO1, LGALS1, C3AR1, HSPG2, ALOX12, GSTO1, TTC7B, ATF3, TLR2, CAPS, TMEM170B, TRIB3, RNF130, CLDN3, MAF, SLC31A2, ASPM, MXRA5, FGFR1, RHEX, PPT1, C1QC, LAMC2, IL23A, IL1R1, CPVL, LILRA1, IFITM1, CCL3, CLEC11A, ADAMTS1, MMP11, OLIG1, ITGA2B, KLRF1, HOMER2, SOX4, S100A8, SCN1B, EGR3, HLA-DOA, TNFRSF4, ID2, PITX1, RASD1, GBP1, MX1, GSN, OASL, MEGF9, CD72, SPP1, HES4, CRISP3, HLA-DPB1, PHACTR3, OLFML3, PYCARD, LEFTY1, HSPD1, CTSH, CCDC50, A2M, ACTG1, ERLEC1, MAFB, CYB561A3, LAT, ESCO2, KIF20B, C1orf162, TSHZ2, PRSS23, ERG, PTPN12, KCNJ16, ARL14, ISG15, GAPT, SLC4A4, LST1, CNN1, HPN, KLK1, MMRN1, MAP1A, DNAJC18, HLA-DQB1, TGFBI, BIRC3, WNT5A, HTRA1, CSRP2, GPRC5B, SLC2A6, HLA-DQA1, COX4I2, IL32, AHNAK, ABCC3, MAP3K7CL, ARHGAP11A, IFIT2, SMIM5, TFPI, TCF7L2, TCN1, MYBL1, NCAPG, TROAP, SHE, CXXC5, SLC7A5, MPZL2, ENKUR, CKAP4, SMCO4, PAIP2B, EFEMP2, IRAG2, LYNX1, AZGP1, CCL11, FGD4, HPR, SEPTIN5, MGST1, RHOC, MFGE8, HSD17B2, TPX2, CIITA, PROM2, CENPW, DERL3, LPL, TSPAN13, CKS1B, TMEM54, RHOQ, ISLR, MMD, GJA5, CST3, TM4SF4, NPC2, MMP7, TUBB4B, LMO7, PLXDC1, CKAP2, MUC1, ZFHX3, TIMP1, GDF15, TYROBP, MSLN, CST6, PIM2, UBE2S, AKAP19, DCBLD2, CD1C, FKBP11, CPA3, SDF2L1, PODN, NAAA, CYS1, HLA-DMB, NID1, LOXL2, FCRL5, MXRA8, GSTA1, MMP14, SPIB, CTSK, TNFRSF18, PDE3A, FHL2, WFDC2, FSTL3, PLXDC2, SSX2IP, IGFBP6, RDH10, BPIFB1, AKAP12, EMP1, LHX6, TFF2, ABCC9, ANGPTL4, APOE, RGS16, IRS2, CD59, VAMP5, PCLAF, MS4A2, TCEA3, TMEM213, ANXA10, DUSP4, PTGDR, YWHAH, STON2, BCAM, MAL2, SPNS2, ALDH1A1, CCN2, PRKAR2B, ITGB3, PDGFA, BMX, MEF2C, CDT1, TXNDC11, BUB1B, RASSF4, PPP1R1B, CCND1, CDKN1A, CD79B, TIPE1, GAMT, CSPG4, PDGFRB, FHL1, ODC1, SPATS2, SPARCL1, CYYR1, NDRG1, TYMP, LAMP3, PPP1R14B, ANXA2, MGP, SPCS2, CX3CR1, PTGDS, FABP3, FAM107A, PLAC8, FIBIN, EPCAM, MEIS1, KIAA0930, GGT5, CACNG6, PRELP, DAAM1, PPL, ISOC2, SRPX, TPM2, TXNL4B, CKAP2L, KRTCAP3, PLIN2, SLPI, GSTM3, GJC1, LAG3, HECW2, NRARP, MAX, SAMHD1, GCNT3, AQP8, NAMPT, ANLN, CDCA2, HYAL2, TCL1A, ERICH5, TREML1, XBP1, RTN1, KCNG1, DHCR24, ENPEP, CAMK2N1, COL5A1, ZNF710, CES1, LRP1, SMPD3, MT1G, GRK3, ANXA3, SACK1A, HMOX1, SLAMF7, GM2A, ARHGEF40, ARL4A, ZWINT, SPRR3, IRF4, ITPKA, SOX18, H2AZ1, PLK1, TKT, INSIG1, CD27, FGFR3, GNLY, TMEM140, APOL2, ACER3, JAK2, ERO1B, COL11A1, SEC11C, PTGIR, PRC1, MMRN2, SLCO2A1, PLD4, ATP1A2, MUC16, CREB3L1, MUC20, COLEC12, CHEK1, IFI44, MCEMP1, EFEMP1, RPN2, SPINK2, CDCA7, APOBEC3A, THBS2, ADGRG1, CTSS, ZNF503, CAV1, RPH3A, NUAK1, ITGBL1, ZFAND2A, CTSB, LMOD1, CST2, SERINC2, CNRIP1, CYSTM1, VTCN1, SDC1, CTRC, TNFRSF12A, CXCL3, CDKN3, SGMS2, SERPING1, C1orf54, TGFB3, TAL1, KRT18, SLC7A7, SCIMP, MPP1, ITGA1, EMID1, SFN, PCDH7, ATP1B1, CNTNAP3, COBLL1, CLU, ANXA4, FXYD2, CDK1, IL1RN, DUSP5, PCSK1N, FLRT2, OSCAR, P2RX5, SAP30, GP2, EDNRB, CHI3L1, ALB, FAM111B, FCGR1A, CD300LF, SNAI2, SCPEP1, FCGR3A, ZNF703, ANGPTL2, PRSS3, CITED4, CD248, SH2D1B, CFP, SLC7A11, LAMA3, TIGIT, CTSW, PRF1, H1-4, RAMP1, KCNK6, WNT10A, TXNDC5, SFRP2, CCND2, ZG16B, CD8B, KYNU, SCN9A, SLC2A1, TNF, COL5A2, REG4, MACROD2, CXCL8, C7, FAXDC2, SCNN1A, AFF3, WARS1, NAIP, TMPRSS3, IGF1, IL1R2, CDKN1C, PCOLCE2, NEURL1, AXL, PKHD1, CSF1, MT1H, IFIT3, MT2A, CXCL17, SSR4, DPYD, FAP, MFAP3L, STXBP2, PDIA6, SLC18A2, NNMT, CCL4, CD83, PDLIM3, DMTN, KLF10, LAP3, CXCR2, PLAC9, ANXA5, CAVIN3, CCL18, KIF1A, CLDN7, FCER1A, MSRB3, CAVIN1, ADH1B, GZMK, HDC, CDK6, RGS2, CMTM2, IL2RA, XPOT, DTYMK, LTK, GCHFR, GAS2L1, RHOV, PTGR1, ACKR1, PASK, PTMS, FCER2, F2RL3, SEPTIN4, KIF23, CISH, NAGK, RERGL, HEG1, TNFAIP3, EXOC3L2, AMIGO2, TYMS, LMAN1, TPSAB1, DAB2, FTL, PLBD1, ASCL2, PRRX1, HK3, FOS, PHACTR1, CLEC12A, SYBU, TEX11, CEL, GSTP1, NOXO1, S100A10, NTRK2, INMT, MOB1B, TUSC3, MUC13, PTX3, ANKRD28, MAP3K8, CES2, C19orf38, CPNE5, DCDC2, TTLL7, BIRC5, SLC34A2, ID4, ASPN, S1PR5, NTM, ALOX5AP, PHEX, DLL4, DHRS12, PALMD, CD302, SLC25A25, GBP5, CDH6, SLC6A14, MS4A1, NAGA, LRRC59, GPRC5A, RALGPS2, CD33, TRIM54, PLA2G2A, COMP, MTSS1, TFEC, S100A14, CTHRC1, IGFBP4, HPGD, RASGRP2, PLAAT2, ELL2, MFAP5, CILP, SLC24A4, KCNJ15, GSTA2, CALCRL, DHRS9, NUF2, FCRLA, KLK6, NFIB, TMPRSS4, PTPRF, HMGB3, FOSB, CD1D, TNFAIP6, TST, MATK, DEPP1, F13A1, FOXQ1, CPA1, EGFL7, AP1S2, FBLN2, MMP2, APOBEC3G, APP, SERPINA1, FKBP10, FGR, NOTCH4, RCAN1, IFRD1, GMPR, MIS18BP1, THSD7A, SELENOS, GALNT5, LUM, KRT7, CD160, CXCR3, FPR3, AURKA, NBPF10, MUCL3, MARCO, S100A12, GNAZ, IFI44L, SFTA2, NDC80, SDCBP2, PTCH2, RAMP2, ROGDI, LRRN3, TUBA1B, CFTR, GZMB, EGFL6, CFH, KRT6A, PTTG1, MELK, ONECUT2, LAMB3, RETN, RARRES1, HMGB2, DAPP1, SEC61G, FCRL2, CMTM5, NBPF15, UGCG, RAB27B, SH2B3, PLK2, SLC8A1, AQP3, FEN1, TUBA4A, PBX1, TSPAN33, RAD51, CTSE, LAMA2, TNC, STAG3, ANP32E, MRC1, GADD45G, F2R, SULT1A1, FLT1, HPGDS, SCGB3A1, CD200, PRDM1, SNORC, TFPI2, ITGA3, PNLIPRP1, DEFB1, VMO1, ADAMTS9, C1QA, LOX, PDGFB, ZEB2, ELOVL7, MYH10, INHBA, RBP4, SEC61B, SCARA5, SLC38A11, SELE, VCAM1, FAM13A, C4BPB, DSP, TNFRSF17, ARHGAP6, PDIA2, DPYSL2, C12orf75, COTL1, DCN, MYBL2, TMEM52, LYPD3, PILRA, NR4A1, KLK11, ITGB8, TSC22D1, PEA15, P2RX1, CLEC10A, CXCL16, LILRB4, HMGA1, RGS13, NPL, GPNMB, TRNP1, RPA3, PADI2, IGFBP1, MCM4, TIMP3, PDLIM1, CKB, APLP2, CNP, ADIRF, MSMO1, CLDN4, KRT19, TBC1D9, KDELR2, DST, ADGRF1, ACTG2, SERPINF1, COL17A1, SPINK5, MS4A6A, RNF128, FOLR3, SPC24, BACE2, SMC4, TSPO, PTGS2, NT5C3A, BMP4, MUC6, CLDN10, CNN3, ERP27, RAP2B, KIFC3, COL6A1, SUB1, KLRD1, PTPRB, CRISPLD2, CHST2, FCN1, SPARC, ADORA3, KLK7, SLC25A5, DDIT3, TPM1, RARRES2, SORBS2, FXYD3, CCL3L1, MCTP1, SNRNP25, LILRA3, EPB41L3, CD320, CAMK1, PODXL, AOC1, SLCO2B1, CYTL1, KLRC2, RAB30, MROH6, FTH1, GULP1, MAL, EDIL3, PLSCR1, KIF2A, TMEM176A, CPE, ITGB4, CLDN1, GPT2, CYP1B1, CTSL, LGALSL, AGR2, SH3BGRL2, CD55, PPM1J, GRAP2, GNG7, PREX2, CDH5, FGFBP2, PKHD1L1, ACTA2, MDK, PPP1R14A, PCNA, CAVIN2, MAN1A1, GATA2, COXFA4L2, PCOLCE, NR5A2, PLA2G1B, SLC16A10, ZNF385D, BST1, KDR, IL20RB, SAA1, LGALS9, TNFRSF13B, CTRL, RNF144B, ESM1, EDN1, SFRP4, SHTN1, P2RY13, PDIA4, IER5, CD4, ATF5, PLAU, CAPG, CUZD1, TMED6, EEF1A2, MADCAM1, SLC4A10, UGT8, LTB, GRINA, LIF, LMNA, ZNF90, LY86, ASGR1, PARD3, VSTM1, TMEM204, SLC16A12, CLDN18, TMEM88, COX7A1, H2AC18, VCAN, ANPEP, COL10A1, SIDT2, LAD1, VPREB3, COL6A2, CYBRD1, NFE2, ENHO, MALL, COL1A1, PALLD, MIA, SCEL, SYCN, TCF4, PLVAP, COL4A1, RAB32, SPINK1, BRI3, MTMR11, HCK, MT1E, ANTXR1, MYH14, HSP90B1, CELA3B, BCL11A, MCM6, CEACAM5, TM4SF18, SLC38A5, FAM3B, DLGAP5, PGF, AQP5, KIF11, H2AC6, CLMN, TNNC1, COL18A1, CXCL14, CDKN2A, MCM10, NCR3, CCDC88A, QPCT, JCAD, CPA2, RBP1, PRR15L, JAM2, TSPAN8, LILRA4, H2AC17, PNLIP, KLRB1, PLA2G12A, LAIR2, XCL1, VASN, CENPF, HERC5, SERPINE2, PMEPA1, GEM, CDC20, SSPN, ATAD2, FCGRT, CST1, BCAS1, MS4A4A, CTRB1, CREG1, FCGR3B, TFF3, MYADM, LTBP2, H1-0, PLPP3, C19orf33, GABRP, FBXO32, KLRG1, MMP9, JUN, CALR, VWA1, ANKRD9, CCL2, SEL1L3, ESRRG, COL6A3, MME, FOXS1, HS3ST1, GTSE1, PAEP, PDE5A, PADI4, HMGN2, H3C4, PNOC, SELP, S100P, HOPX, NASP, NMU, NME1, NRGN, EPAS1, NT5M, APCDD1, RGS10, SMC2, TNFRSF11B, PSCA, MAP4K5, CA4, KCTD12, PKIA, HIGD1B, ASGR2, NKG7, ADISSP, TGFB1I1, LIMCH1, MYC, MMP28, S100A16, MT1F, SNCA, THBS1, JSRP1, TM4SF1, MKI67, CD14, IGF2, PLPP5, VEGFC, SGK1, LIPA, HSPB6, PDK4, S1PR1, CRIP1, ADAMTS2, CTRB2, CLNK, PDGFD, LXN, ELF3, TPM4, FKBP2, DENND2C, PHF19, ECSCR, DHFR, CCNB1, NIBAN3, RRM1, TSPAN1, MFAP4, PRAM1, CAMP, PLAAT4, EGR2, GZMA, TUBB, DUSP6, ABCC4, MYO1A, MYDGF, DMBT1, XPNPEP1, CD8A, PI15, TMT1A, FGGY, CTSD, SHD, ADAMTS4, PSTPIP2, MYOF, CPB1, MPEG1, FRZB, VCL, SNCG, DNASE1L3, CRABP2, SMOX, MMP1, CLIC3, CLEC4E, SCD, LMCD1, CACNA2D3, CKS2, CMIP, PIK3AP1, HDAC9, CLDN5, BASP1, C6orf132, LIMS1, HEXIM1, KPNA2, MYL9, LHFPL6, SSR3, HMMR, PLAT, P2RY14, AQP1, RNASE1, ACRBP, FST, ARHGAP21, HELLS, MCM5, EREG, KIF2C, NMUR1, GP1BA, COXFA4L3, H1-2, STEAP4, GATA6, TBXAS1, EHF, SPOCK1, CCR7, MAD2L1, TMEM158, RDH11, S100A6, POU2AF1, PDGFRA, AHNAK2, IL1B, HLA-DRB1, SOX17, TMEM40, TNXB, CLEC5A, PARVB, DPYSL3, EMILIN1, DIPK1B, SASH1, ZNF385A, AMBP, SPI1, CELA2A, YBX3, PROK2, CSF1R, BANK1, VSIG4, SLC12A3, PRDX4, SLC3A1, ADGRF5, PTGIS, LTBP1, PROX1, IL3RA, FOLR2, TESC, OAS1, C1R, PSAP, EGFR, SPRY1, AMY2B, KIF15, CEACAM6, ALKAL2, CD1E, EAF2, HLA-DMA, S1PR3, RANBP1, MARCKS, FGD2, PTK2, TNNC2, MGLL, ITGB6, AREG, IFI27, GLIS3, IRAK3, DES, CYGB, FRMD4B, PPM1N, UGT2A3, SERPINB5, CD9, IFIT1, GAS6, PPIF, MT1M, CSTA, GMDS, GPX8, FGF2, CALB2, TAGLN, HBA1, BICC1, ADM, DUSP2, PDLIM4, BATF3, S100A9, LIFR, CLEC7A, GJA1, RPSA2, ITGB5, GPR34, RGS5, FANCI, TPP1, KLHL14, MARCKSL1, DNAJB11, IRF7, PLPP1, PTP4A3, LY6D, CCDC167, PDPN, GUCY1A1, KRT1, S100A2, RGS18, TNFSF13B, TENT5C, SCG5, LYPD2, BTK, MAP1B, C1S, ELN, TBX2, GGT1, ABCB9, ELAPOR1, HES1, CEP55, GPR4, MMP23B, CYP27A1, DAG1, LMO2, FAM167B, PERP, SRD5A3, SGO2, MGAM, VWF, KRT8, SCTR, STC1, MELTF, GCAT, SIGLEC10, PLEKHO1, FGL2, CA9, C11orf96, ACP5, LTF, SEMA3C, TINAGL1, VIM, TGM2, SCO2, PSME2, CD22, APLNR, CEP78, CCL13, COL14A1, GPC3, CMC1, PAX5, UBE2T, ABI3, PLA2G7, GZMH, CCNB2, TREM2, KRT16, CXCL2, DUT, HSPA6, DMXL2, SOCS3, NES, AMY2A, CHIT1, NQO1, CTSA, GASK1B, CD19, NOTCH3, THY1, STOM, EHD3, SDC2, TK1, IGFBP5, RSAD2, VILL, SRM, ABI3BP, TMPO, STX11, SERPINI2, ID1, ICAM1, THBS4, CLSPN, PHGDH, MEDAG, BNIP3, CCL5, EMCN, MTURN, NFKBIZ, SCT, IFI6, ALPL, LRRC32, GNMT, H2BC11, TNFAIP2, TNNT1, KRT23, G0S2, CENPE, LTA4H, PCDH9, CCN5, PACSIN1, ERRFI1, RHOB, KRT13, MANF, S100A4, THBD, CTDSPL, CD38, EPS8L1, LYAR, H2AC25, NEXN, SYNPO2, GOLM1, IGFBP7, ACAN, IL18, CD79A, TBXA2R, APOC1, MYCT1, MCM2, UBE2C, TTN, SELENOP, OLR1, LILRB2, TCEAL9, MCAM, VSIG2, UBE2J1, HSPA5, CTTN, PROM1, CD69, CENPU, KLF4, AOX1, LRRC26, GUCY1B1, UACA, PID1, MATN3, APOD, ORM1, SLIT3, GPBAR1, GATM, HHEX, CXCL10, DDR2, RUFY1, OLFM4, CNFN, TTYH3, YWHAE, BLNK, TNFSF4, CTSZ, SPON2, CD34, KCNE4, OLFML2B, GNG11, ITGA4, PDZK1IP1, LGALS3, P2RY6, ADGRL4, C2CD4B, ATP6V0D2, BUB1, STAB1, PRSS1, ASRGL1, H1-3, TIE1, GINS2, PARM1, MYH11, NUCB2, METRNL, TTYH1, IGFBP3, CEBPA, TUBA1C, SPOCK2, RRAS, KIF14, OLFM1, PTPRR, BMP8B, MEST, CNST, CRTAP, NEB, POU2F2, GATA3, PI3, MFAP2, XAF1, FERMT1, C1QTNF3, ADAMTS5, FN1, CRYAB, TMEM176B, CRELD2, LGALS4, CALD1, DPEP1, REG1B, CDC42EP5, HERPUD1, CUX2, LGMN, TNFRSF1B, EFHD1, ENPP2, MT1X, IGSF6, IL7R, PHLDA2, CLEC4A, AEBP1, MSR1, UNC93B1, DKK3, GRN, PLXNB2, MYOM2, CXCL1, REG1A, SDR16C5, DMKN, RBP7, ADAM28, TPPP3, CD36, BLVRB, KIT, OLFML2A, NEK2, CCDC80, CA12, FBXO5, LILRB1, WNT2, CDC6, DPT, CP, CFI, WDFY4, CLPS, CA2, CELA3A, HLA-DRB5, ADAP2, TCIM, RRM2, LYL1, CLPTM1L, CENPM, LCNL1, LDLR, RNASE6, CENPA, GPM6B, CXCL5, SFRP1, GPX1, F3, GTPBP2, PLAUR, ADGRE2, RRAD, ITGA2, ROBO4, SFRP5, LGALS2, FCGR2B, CDCA8, SPCS3, MYLK, GFI1B, PLN, BACE1, CCR1, SAT1, NFASC, CYP46A1, PRR11, PIGR, LILRA5, BCL7A, PXDN, CLEC14A, LAMA4, EGLN3, FFAR2, HJURP, CD86, GJA4, LLGL2, CCN1, KRT15, FBN1, CTNNAL1, SULF1, C6, HLA-DQA2, PLTP, FAM110A, TFF1, COL5A3, LRRC25, GPR183, CD74, RAB25, APOLD1, EPYC, CXCL11, TRIM29, CFD, F5, PF4, KIFC1, CD68, HBEGF, LYZ, LMO4, FZD4, SPINT2, BLK, RNASE2, CLMB, ITM2C, BET1, ZFAT, LDB2, RRBP1, XCL2, SYT8, DKK1, LAMP5, CDCA3, PDK1, OSTC, MARCHF1, INKA2, CDH11, COL8A1, COL15A1, PPBP, TTC38, ANXA1, PTAFR, CAPN8, CTSG, IL2RB, SERPINE1, PSAT1, DNAJC5B, SLC12A2, CD93, FSCN1, EPHA2, FBLN1, C3, IFITM3, SYK, ASAP2, PTCRA, FLT3, ANO1, EMILIN2, TRIM58, ADCYAP1, ANGPT2, ADA2, ADAM12, NLRP3, FJX1, GGH, IL4I1, SHCBP1, FILIP1L, HTRA3, GJB2, SWAP70, DIPK2B, TMEM97, PTPRS, GMNN, CYP4F3, MCM3, SPC25, SPTSSA, LAMB1, FSTL1, PPIB, FNBP1L, EDNRA, LCN2, KCNE3, H2AX

Column: Table_1.xlsx-Table_S4-Table_S4_Differentially_expressed_markers_in_myeloid_lineages
Caption: 1A  from GSE155698 (24). Based on canonical cell markers mentioned in Methods ( **Table S1**)  Click here for additional data file
Genes (822): PRKACB, NCK1, SEMA3C, GPR137B, NR1H3, IVNS1ABP, PTGS1, MYO1E, CIRSR, PDGFC, PDE4B, SLC16A3, BEX3, HSPB1, LAIR1, ACTR3, MYO5A, HSD17B4, PTMS, FNIP2, NRP1, VAMP8, IL4I1, SLC29A1, PPDPF, CUTA, AMPD3, ARLN, CTSZ, GUK1, ATOX1, PIK3CB, RALGDS, SPIN1, ADCY3, SLC38A2, GPNMB, NTAN1, PMP22, BMP2K, BCL2L11, HSPA6, SLC38A6, PTPRA, FCGR2B, A2M, RRAGD, ASPH, CXCL8, PSAP, SUPT5H, HLA-DPA1, ATP5MF, SCD, AKR1A1, USP14, SMIM30, SPIRE1, BEST1, NDRG1, UBR5, ISG15, CYB5A, OSGIN2, MYOF, ADAMTSL4, MATK, BOLA3, RRM2B, RALA, SCARB1, HSPE1, CHMP5, CCDC88A, PLD3, CDCP1, MECP2, ELOB, SLC26A11, PET100, TDP2, S100B, CTSH, COX17, SDC2, MINK1, RLF, HPS3, CLEC11A, PFKL, OSBPL1A, SPINT2, SGPL1, ESYT1, CTSC, OLFML2B, TMBIM1, MDH1, SCP2, CD59, ST13, KPNA4, IFI6, PCBP2, SDC4, VAT1, ASAH1, ARPP19, COX7B, FNDC3A, HLA-DMB, TMEM70, ABCC3, PDIA4, FKBP4, SCCPDH, DSC2, PLEKHM2, TIMP1, IST1, GM2A, RASGRP3, RRBP1, PIK3IP1, CORO1C, TNFSF12, ITGAV, LAMP1, ATP6AP1, PPP1R14B, TMEM123, OLR1, ARHGAP18, MXD1, NICOL1, PPT1, CFLAR, PLEKHB2, AP2B1, FRG1, SLC16A10, MFSD1, NIBAN2, CSTB, AFDN, ID3, UBA6, CD81, PLXND1, MSR1, FDX1, SORBS3, SAMSN1, TPRA1, COX5B, BCAP31, CLEC2B, GSTT1, PDXK, ATP5IF1, PER3, FIS1, H1-2, SNX5, POLR2L, SPARC, PEA15, SEL1L3, RNASE6, ZBTB25, AP1B1, GRN, HAVCR2, NOP10, MAP3K13, EEPD1, CXCL2, SOAT1, NINJ1, ENPP2, ARRDC4, PHACTR2, NDUFA13, GPCPD1, CREBRF, CREB3L2, H1-10, LGALS3BP, C18orf32, EGLN3, CYTIP, ADAM28, DNAJB4, LRPAP1, TAGLN2, PDIA6, ATP5MJ, TRPV2, GLUL, SIRPA, XPO1, DST, FTL, TRPS1, CYBB, P2RX4, PDK1, CCL13, DPM3, PPM1K, UGP2, QSOX1, KLHL24, ITGAM, ACTN1, LSP1, ZFYVE16, ATP6V0A1, HIF1A, CALR, NIBAN1, COLEC12, MINDY2, INF2, GNPTG, ANXA4, MARF1, BAG3, RUNX1, SPP1, CD209, NET1, TFRC, HLA-DMA, ICAM1, CD2AP, RREB1, TMEM38B, PROCR, FCHO2, SEC14L1, PLAUR, CD82, RAP2A, CD40, TCF4, SH3BGRL3, ZNF331, INSIG2, ITPR2, IFIT3, LGALS1, TBC1D15, FAM13A, AGAP3, SLC25A19, ERO1A, UBQLN1, HSP90B1, ZFAND5, STX7, FKBP2, TCEAL4, CLEC5A, COX16, PTPMT1, HLA-DRB1, WNT5A, KDM3A, ARL6IP1, ADSS1, VPS8, ACP5, PLPP3, PKM, PTGER4, ANXA2, MYO9B, ITM2B, SIGLEC1, DSTN, TFPT, TXNRD1, ATP6V0B, LTB, ELL2, SLC2A3, LGMN, VDAC1, MGST3, CHST11, P4HB, CCDC170, GAA, NDUFB7, ALCAM, GNPDA1, ATP6V1A, B3GNT5, ARL4C, ADAM9, GSN, GNPTAB, LITAF, RICTOR, NDUFA3, GALC, LMBRD1, DDHD1, CLIC2, HLA-A, PGD, TXN, SYNE1, GRINA, ST3GAL1, GLMP, SLC11A2, TMEM258, CD63, CST7, TGFBI, SVIP, ITGB5, CCSAP, SLC40A1, H1-4, ZMYND8, CD46, NBEAL1, SOCS1, RHOU, MAF, SLC11A1, NPEPPS, ATP11B, CDC50A, ENG, SPINT1, BSG, PGAM1, ABCA1, NENF, RAPGEF1, DCAF7, WDR81, PGK1, LDHA, SLC29A3, NFE2L1, SLC7A8, LPL, CD109, TMSB10, PLXDC2, SELENOW, GBA1, PIM1, SEC62, GPRIN3, LONP1, TNFRSF14, PHF3, HSPH1, NUCB1, FBXL3, HEXB, GSTO1, ACER3, GPX3, CERT1, ENPP4, LHFPL2, CTSL, MT1X, SPATS2L, LPP, S100A6, ZNF395, SOD1, NT5C2, RPN2, MAP3K2, DNAJB1, ATP5F1E, CREBL2, PTGR1, RALBP1, CHML, GLA, ANG, ANKRD9, F11R, GGA2, POMP, VEGFA, TCEAL8, ARHGAP10, HLA-DRB5, HK2, TUT4, BLOC1S1, DUSP10, MIF, ABCG1, TANC2, CACYBP, PAPSS2, RDX, CLIC4, PDXDC1, ZFP36L1, CYSTM1, RHBDD2, CAPG, LNPK, RBP1, SLC17A5, WIPF1, VKORC1, TLE5, FOLR2, MMP9, TMBIM6, CTNND1, GAL3ST4, NBPF1, S100A10, SPTAN1, COX6B1, AFF1, ADM, ANKRD12, HMOX1, PI4K2A, CLIP4, MOB3B, LAPTM5, CD68, TMEM140, C6orf62, COXFA4L3, CXCL3, M6PR, CANX, SNAPC1, PRDX1, FMNL2, FLT1, SERF2, NDUFS5, DNAJC5B, NRP2, CHCHD10, ZBTB1, IL1RN, ATP1B1, RPA2, LGALS3, AGRP, ROMO1, RAP2B, PHF1, IFI30, BASP1, H1-3, PRNP, ENO2, TMED10, SDC3, RPN1, AVPI1, MT1F, SESN1, OPN3, IL2RG, ETNK1, VEGFB, SCPEP1, MMP24OS, GTF2H5, STX6, CITED2, CHMP1B, FABP3, SCARB2, IL2RA, CALU, IFI27L2, CTNNB1, CLDN1, COX8A, DOCK4, C1orf54, PABPC4, TOM1, ZNF267, DDRGK1, SOD2, WBP2, COX7A2, ZBTB38, RNMT, NDUFB2, PLSCR1, IGF2R, AGPS, RNASE1, P4HA1, CD4, MACF1, HSPD1, MZT2B, SIL1, BCAT1, HLA-DRA, HLA-DQA1, CCL18, PDIA3, HPGDS, APOC1, MMP14, MRC1, MCOLN1, ALOX5AP, IFNAR1, MPZL1, INHBA, DAPK1, HLA-DPB1, RTL8C, GSDME, PARP10, TCEA1, NPC2, CYTH1, S100A11, SYNGR2, MGAT4A, TBC1D4, COLGALT1, KMO, EMP1, MPHOSPH6, UBB, GCC2, GNS, NCEH1, SLC15A3, FN1, PSD3, RAB7A, ZCCHC2, IGLL5, RETN, SLCO2B1, STARD7, SDSL, ANKRD37, ERRFI1, NPL, EIF4EBP1, FCGR2A, ADAM8, CD74, TMC6, TWSG1, ETS2, SQSTM1, CXCR4, EPB41L3, PLA2G7, MDM2, MFSD12, HNMT, TSC22D1, FPR3, TXNIP, C2, ALOX5, HCFC1R1, DOCK10, IQGAP2, TUBA1B, CYFIP1, ANKH, APP, PLEKHA2, MTLN, NDUFB1, H2AJ, LY6E, EPHX1, G3BP1, CCNG2, ZNF385A, NABP1, LILRB4, CRIP1, CIB1, CDKN1B, RASAL2, FUOM, SDCCAG8, TPRG1L, FOSL2, QKI, N4BP1, ARPC4, LIPA, HLA-DOA, PARP14, ATP6AP2, UBL5, NHLRC3, UQCRQ, OGA, EPAS1, CTSB, ITGB1, NDUFA1, IRF2BP2, ATP5MK, AKR1B1, PRPF8, DNAJB2, VAC14, ATP2C1, SLC44A1, MT1E, TYROBP, TPI1, HILPDA, JCHAIN, ANTXR2, NUPR1, PPIC, EFCAB14, MXI1, GABARAP, STMN1, PARP12, SDS, EVL, DARS1, HMGN1, LPAR6, DNAJA4, TENT5A, YWHAH, HERC4, RAB31, PRMT9, FARP1, MGAT1, CBR1, ANOS1, IL3RA, IGSF6, ATP6V1D, CD9, CCDC93, H1-0, RBM5, SEC61G, DAB2, TSPAN4, PFKP, TSTD1, CLEC10A, TREM2, ABHD12, UQCR10, LMO4, CALM3, SATB1, PTTG1IP, B3GNT2, CYP27A1, ATP6V1F, GLDN, NEK6, NPC1, FTH1, MAP4, PTBP3, ACE, ZC3HAV1, USF2, TIMP2, IL7R, TPP1, UQCC2, SPRED1, ITGA5, AZIN1, CISH, MANBA, ALPK1, RASSF4, FNDC3B, HSP90AA1, CLDN23, TMEM176B, HAGHL, CTNNA1, HLA-DQA2, TCEAL9, CALM1, ABI1, EMP2, PCYOX1, TMEM273, DUSP3, TMEM51, TSPAN15, GUSB, DYNLRB1, CIITA, RNF13, IDH1, CIAO2A, WDFY1, SNRPD2, SERINC2, MARCKS, RIPK2, SLAMF9, AFF4, RNF145, ARRDC3, ENOSF1, DMXL2, CD84, GLB1, MRPL52, GALM, CTSA, ACOT13, PEBP1, UPP1, RBPJ, CLCN7, GABARAPL1, MPC2, HPCAL1, JAG1, LDAF1, MX1, BHLHE40, BCL2A1, SERINC1, GPI, TCN2, STAC, CH25H, IL18BP, GTF2I, SLC2A1, CADM1, CHIT1, ATP5ME, MRPL34, FABP5, DENND11, HEXA, CREG1, HLA-DQB1, GPX4, DHRS3, ATP6V1H, PDE7A, AK4, CLK1, EAF1, HSD3B7, ELOC, APOL4, CTSD, OTOA, CAPRIN1, ADAM10, FAM107B, SVIL, OSBPL8, TRPM7, PLA2G15, TMEM176A, A1BG, TUBGCP2, SERPINH1, HSD17B12, LAMP2, ITGAX, PLAU, ALDOA, ATP6V1E1, FBP1, OST4, ARL8B, F13A1, CREM, BANP, HMG20B, PAPSS1, ARRDC2, JPT1, EML4, TNS1, DOP1B, RRP1, CD276, TUBB, HNRNPUL2, SLAMF8, PDE4DIP, S100A13, SERPING1, KRTCAP2, CLSTN1, ACSL3, POLR2I

Column: Table_1.xlsx-Table_S4-Unnamed_1
Caption: 1A  from GSE155698 (24). Based on canonical cell markers mentioned in Methods ( **Table S1**)  Click here for additional data file
Genes (626): LIMD2, RAB8A, ITGAE, ADAP1, LUC7L3, MCL1, IMP3, WASF2, NIFK, PDCD5, EFHD2, DUSP4, AKNA, AGFG1, AURKAIP1, UBE2D3, CLEC7A, PDLIM2, PAXX, RBMX, VCAN, MAP3K3, COX7A2L, SRSF5, SLC25A6, IRAK3, EIF1, SNX17, KRAS, DUSP6, EPC1, RBM39, MBD2, EIF1AY, VAPA, NAIP, TMT1A, SSU72, PRKCD, HNRNPF, TMEM156, ADGRE2, GADD45B, CNPY3, CCT6A, PSTPIP2, ILF2, LMNA, ARRB1, CSF3R, CORO1A, PSTPIP1, CPPED1, RAN, JUND, FCGBP, HNRNPA2B1, LPGAT1, SH2B3, CCL3L1, LYST, PTPN6, CELA3A, CAMKK2, ACADVL, HTRA1, CDK11A, JDP2, CDC42EP3, PID1, LYPLA1, TPM3, CELA2B, SRGN, TLE4, GLIPR1, SRSF6, PPM1F, KLK1, ACSL1, FYN, CSTA, CD14, MSRB1, SLC25A37, SPINK1, LST1, EIF3H, LAMTOR1, SF3B5, H3-3B, RCSD1, ADISSP, METRNL, DUSP1, SPTLC2, CD48, ATG3, SERPINB1, GPX1, OAZ2, EIF3D, NFKBIZ, HMGB2, VSIG4, SPSB3, FOS, SFPQ, EIF3A, CELA2A, NR4A1, BST1, NAAA, CD300E, UTRN, PSMA5, MEF2A, FCN1, FGD2, PLIN2, GYPC, PTPN2, PLK3, LRRC25, USP15, GPR34, IDI1, TSSC4, SRSF2, RACK1, NEDD9, TUBB4B, IGBP1, HCK, RIPOR2, HCLS1, LILRA2, SSR2, EMB, MRPL3, CELA3B, LRRK2, ERP29, CALM2, MAP3K20, NUP214, RXRA, STK4, GBP2, ARHGAP24, PREX1, EGR3, CD302, HADHA, SAT1, CCL3, BID, ARHGEF40, CCNI, PHC2, CPB1, LILRA5, SSBP1, NKG7, PHLDA1, STAT3, EAF2, UBE2E3, SRSF7, H3-3A, TRIR, IFITM2, DDX3X, RNASET2, DDX39A, PTPRC, LTC4S, SH3BP2, ARHGAP26, RBM3, ZC3H15, ZNF106, TMEM154, UBE2D2, SLA, FPR1, EIF3K, LILRB1, TOP1, SERPINA1, PIM3, CCL4, PRMT1, HLA-C, ADGRG1, P2RY13, QPCT, MAP4K4, GCA, SLC7A7, BTF3, FYB1, EVI2B, ERCC1, ANP32B, CD55, YBX3, VDAC2, FGR, C3AR1, EIF4E, ARPC1A, DYNLT1, TRMT1, PYCARD, NFAM1, SLC25A3, VCL, TLR8, GRK6, SP100, NCOR2, EIF3E, SMAP2, RGS16, HNRNPDL, C1orf162, SAP30, ARRB2, PNLIP, GASK1B, MAFB, IER3, SRSF3, USP53, CD83, NUDT3, PHB2, SERPINE1, KLF2, PTPN18, APOC2, NFKBID, SSH2, EHD1, IRF1, IER2, NCBP2AS2, RGS19, STXBP2, KLF10, CDKN2D, RBP7, ABI3, TGFB1, UBXN1, EIF3I, CYRIB, SLC1A5, TALDO1, LYL1, MYH9, LILRB2, PNLIPRP1, CLEC12A, GSDMD, EEF1A1, SH3BP1, WDR1, DNAJC1, SLC43A2, SRGAP1, RNF135, PKN1, PTEN, PRAM1, IL17RA, MPEG1, EXOSC1, KLF6, RRAGA, IQSEC1, PNISR, IKZF1, MS4A7, PNN, MAP2K3, CSNK1D, MSN, PTP4A2, SLC39A1, C19orf38, MIDN, PSME2, CCNY, MAGOH, IL10RA, TPT1, NDUFAF8, CAP1, ICAM3, U2AF1, ID2, AMY2B, PSMA4, PLA2G1B, PRELID1, EMC6, FBXL5, FAM133B, CD163, TWF2, MNDA, FKBP1A, DNAJC2, ATG16L2, TSPAN14, SEC11A, RAE1, LTB4R, SERBP1, DNAJC7, PHF20, S100A9, ERICH1, TAMALIN, LMO2, PARK7, ARID1A, LUZP1, MAT2A, AREG, ATP5F1D, TLN1, PDGFB, SF1, OSM, SUPT4H1, BORCS7, ZBED11, NCF1, GSTK1, RASGRP2, CEL, TNFRSF12A, CLPS, MYO1F, THEMIS2, HRH2, RTRAF, LCP1, DDIT4, ZFP36L2, LY86, PLEKHO1, SERPINB9, PCMT1, GIMAP7, TUBA1A, NFIC, RNF166, LYN, PGLS, FKBP5, STK17B, LGALS2, ARHGDIB, DDX21, UQCRFS1, ARL4A, IMPA2, BTK, PABPC1, TRIM44, EIF3L, SCIN, HK1, CSGALNACT1, MRPL36, AOAH, ENSA, SRGAP2, RHOG, EIF4B, KRT10, LAT2, EIF3F, MYADM, ZBTB16, ZFP36, PRSS3, VAMP5, BATF3, PSMB6, PPP1CA, SIPA1, C1QB, GP2, UBE2R2, RILPL2, PLAAT4, CSK, NCK2, BIN2, PSMA1, RAB27A, IL27RA, DDX3Y, RAP1B, APBB1IP, PALD1, XRN2, CCL3L3, SYCN, C3, TLR2, RHBDF2, CEBPB, DIAPH1, LAMTOR4, BLVRB, ANKRD13D, CALCOCO2, RHOB, ARHGAP4, FUS, AKAP13, GPSM3, TKT, DUSP2, MEGF9, RNF7, AP1S2, CD93, COTL1, IFITM3, ATP5PB, HLA-E, REG1A, SIGLEC10, PRSS1, TMPO, TRIB1, CD36, ARHGEF1, GRK2, CD1D, CTSS, UXT, BOD1L1, CDKN1C, TNFSF10, MFNG, SERP1, CPVL, ORMDL1, JAML, EEF1B2, CCND3, EIF3G, HNRNPA1, CCDC69, CLEC4E, NACA, ARPC3, KDM6B, GSTP1, NOP53, AMPD2, CCDC12, EIF4A1, ANGPTL4, PSME1, RASSF2, CASP1, FMNL1, S100A4, COX4I1, TNFSF13B, CTRB1, PLAC8, SLC1A3, STX10, EEF2, G6PD, UBA52, KLF4, GIMAP1, MTPN, UBE2J1, FCGRT, CELF2, EBI3, PXN, GLRX, S100A12, TRAF3IP3, MTSS1, PSMB1, EIF4E2, ANKRD11, FGL2, HBEGF, CALHM6, RGS2, PLCB2, EID1, EIF3B, APRT, HNRNPA0, TIPE3, SASH1, NFKBIA, HADHB, INS, SON, DOK2, MAP2K1, NOL7, FAU, POU2F2, ARF1, CTRB2, LYZ, FHL3, PLTP, ASGR1, PRKCB, GIMAP4, FILIP1L, GAS7, KLF13, USP16, STRAP, RGS18, WAS, BIN1, RSL1D1, ARPC1B, OTULINL, JTB, STING1, RNPS1, TRIM8, LDHB, CEBPD, DGKD, PSMC5, CCAR1, HNRNPA3, CLIC1, HNRNPM, MYO1G, EEF1D, WDR74, CASP4, AIF1, PSMD13, MRPL11, GMFG, STAB1, ARPC2, BTG2, CCL4L2, TNFRSF1B, POLR1D, CLEC9A, ATP5MC2, ANXA1, HBB, SYNGR1, S100A8, SLC25A5, AGTRAP, DDX5, HERPUD1, CARS2, NOTCH2, VSIR, SYAP1, PDCD6, IL1B, PSMB7, ACTG1, JUNB, SPAG7, C1QC, PDK4, USP3, METTL9, ATP5F1A, CTRC, RGS10, NAMPT, CCT5, CHP1, STX11, CFP, CPA2, SNRPB, BAZ1A, FAM89B, PADI2, NUDT16, RBCK1, CPA1, YWHAB, AMY2A, CX3CR1, MARCKSL1, SGK1, PTPRE, VPS51, ACAA1, OTUD1, BRK1, FCGR1A, PLP2, VASP, ISG20, TBXAS1, SUCLG1, PRP4K, PNP, EIF3M, TSPO
